Paper: PMC5562009
Source: Rummagene, which extracts columns of genes from supplementary tables. Genes are given as human symbols even where the study used another organism, and not in the table's order.

Column: mmr-16-02-1173.nxml--Gene
Caption: According to the degree of targets, the top 10 proteins were with highest degree (**Table III**)  Degree of the top 10 targets of miR-326 in the protein-protein interaction networkSOS1NRASVDRSMAD3ATXN1THRBPRKCAKRASHDAC3EDA
Genes (10): ATXN1 EDA HDAC3 KRAS NRAS PRKCA SMAD3 SOS1 THRB VDR
